Paper: PMC4140748
Source: Rummagene, which extracts columns of genes from supplementary tables. Genes are given as human symbols even where the study used another organism, and not in the table's order.

Column: pone.0104911.s011.xlsx-hubs_of_only_salmonella-Name_of_the_hubs
Caption: values corresponding to poorly correlated expression between protein pairs specific to Salmonella Typhi infection (**Table S8**)  Degree of Salmonella Typhi infection specific. (XLSX)  Click here for additional data file
Genes (81): ARCN1, ARHGDIG, ARPC5, ATG12, ATG7, ATP2A2, BAD, BMP7, CAPN3, CCL18, CCL2, CCL8, CCR1, CD27, CD36, CD3E, CD5, CIT, CNOT8, COPE, CUL4A, CYBA, DNAJA3, DTNA, DUSP1, ELOA2, FCGR2B, FGFBP1, FOS, GCM1, GLS2, H2BC21, HOXC8, IL2RA, INHBB, IRS2, JUN, JUNB, KCNK15, KCNK3, KRT19, LIMK2, MKNK1, MTA2, MUC7, NCF4, NECTIN3, NEK9, NHERF2, NOTCH3, PATJ, PGF, PLEKHB1, PNKP, PPP2R3A, PRKCA, PRMT2, PYCARD, RALB, RALBP1, RANBP2, RARG, RASGRP2, RHOB, RND2, RRN3, S100P, SCAP, SERPINB6, SERPINC1, SFN, SKP2, SMG5, SNAPC5, SOCS7, TFF1, TNPO1, UBE2B, UBQLN4, USP4, ZFP36

Column: pone.0104911.s006.docx-0-Hub; pone.0104911.s007.docx-0-Hub
Caption: represent the highest number of genes with FDR (False Discovery Rate) ≤0.05 were enlisted (**Table S3**)  Significantly enriched gene ontology biological process term of 81 hubs and their interactors using DAVID database. (DOCX)  Click here for additional data file
Genes (80): ARCN1, ARHGDIG, ARPC5, ATG12, ATG7, ATP2A2, BAD, BMP7, CAPN3, CCL18, CCL2, CCL8, CD27, CD36, CD3E, CD5, CIT, CNOT8, COPE, CUL4A, CYBA, DNAJA3, DTNA, DUSP1, ELOA2, FCGR2B, FGFBP1, FOS, GCM1, GLS2, H2BC21, HOXC8, IL2RA, INHBB, IRS2, JUN, JUNB, KCNK15, KCNK3, KRT19, LIMK2, MKNK1, MTA2, MUC7, NCF4, NECTIN3, NEK9, NHERF2, NOTCH3, PATJ, PGF, PLEKHB1, PNKP, PPP2R3A, PRKCA, PRMT2, PYCARD, RALB, RALBP1, RANBP2, RARG, RASGRP2, RHOB, RND2, RRN3, S100P, SCAP, SERPINB6, SERPINC1, SFN, SKP2, SMG5, SNAPC5, SOCS7, TFF1, TNPO1, UBE2B, UBQLN4, USP4, ZFP36
